Paper: PMC12484972
Source: Rummagene, which extracts columns of genes from supplementary tables. Genes are given as human symbols even where the study used another organism, and not in the table's order.

Column: 41467_2025_63736_MOESM2_ESM.xlsx-Primer-Supplementary_Data_1_List_of_genes_and_sequences_of_primers_used_for_qPCR
Genes (82): ARHGAP9 ARPP21 ATP5F1A ATP5F1B ATP5PO CALCA CARTPT CDH6 CHAT CHODL COX4I1 COX5A COX6A1 ESRRB FOXA2 FOXO1 FOXP2 GAD2 GAPDH GAS6 HOXA1 HOXA2 HOXA4 HOXA9 HOXC5 HOXC6 HOXC8 HOXD8 HSD17B2 IGSF1 ISL1 KCNA1 KCNC2 KCNN3 KCNQ5 KCNT2 LAMB1 LAYN LHX3 MAF MAPK4 MEGF11 MMP9 MNX1 NANOG NDUFB8 NDUFS1 NDUFS3 NECAB3 NEUROD1 NEUROG2 NKX6-1 NPR3 NRP2 NTS OLIG2 OTX2 PAX6 PLCL2 PLXDC1 PPP3CA PRKCD PRPH RREB1 RSPO2 SDHA SDHB SDHC SEMA3E SIL1 SLC35D3 SOX1 SOX2 STAC2 SV2A SVIL SYN1 TRHR UQCRB UQCRC1 UQCRC2 VIPR2

Column: 41467_2025_63736_MOESM9_ESM.xlsx-Fig_1-Fig_1b
Genes (16): CHAT FOXA2 ISL1 LHX3 MNX1 NANOG NEUROD1 NEUROG2 NKX6-1 OLIG2 OTX2 PAX6 PAX7 POU5F1 SOX1 SOX2

Column: 41467_2025_63736_MOESM9_ESM.xlsx-Fig_2-Unnamed_13
Genes (22): CALCA CDH6 CHODL ESRRB KCNC2 KCNN3 KCNQ5 KCNT2 LAYN MAF MAPK4 MEGF11 MMP9 NRP2 PLCL2 PLXDC1 PRKCD RREB1 RSPO2 SIL1 STAC2 SV2A

Column: 41467_2025_63736_MOESM9_ESM.xlsx-Fig_6-Fig_6c
Genes (22): ADARB1 CHRNA1 CHRNA3 CHRNB1 CHRNB2 CHRNB4 DTNA ERC1 ERC2 FCHSD1 FCHSD2 KIF1B LARGE1 NLGN1 P2RX3 RAB3A RIMBP2 SLC5A7 STAC3 STXBP1 TSPOAP1 VPS54

Column: 41467_2025_63736_MOESM9_ESM.xlsx-Fig_6-Unnamed_13
Genes (23): EGR1 EPHA3 FOXO1 FOXP2 GAD2 GAS6 HOXC8 HOXD8 IGSF1 LAMB1 MMP9 NECAB3 NPR2 NTS PGF PLA2G4A PPP3CA PRPH SEMA3E SEZ6L2 SLC35D2 SPINT2 SVIL

Column: 41467_2025_63736_MOESM9_ESM.xlsx-Supplementary_Fig_7-Supplementary_Fig_7h
Genes (5): HLA-C NEFH NEFL NEFM PML

Column: 41467_2025_63736_MOESM9_ESM.xlsx-Supplementary_Fig_8-Supplementary_Fig_8d
Genes (66): ACHE ANK3 APP ASCC1 CD2AP CDK5 CDK5R1 CHRNA1 CHRNB1 CIB2 COL4A5 COLQ CRK CRKL DES DLG1 DLG2 DLG3 DLG4 DLGAP3 DLGAP4 DNAJA3 DNAJC5 EFNA2 EPHA4 ERBB2 ERBB4 ERBIN F2R FCHSD1 FCHSD2 GRIA1 ITGA3 ITGB1 LAMA2 LAMA5 LAMB2 LARGE1 LRP4 MYH9 NEFL NGFR NLGN1 PDZRN3 POSTN PRKACA PRKAR1A PSEN1 PSEN2 SERPINE2 SLC5A7 SLC8A3 SNTA1 SPOCK1 STX1B SV2A SYNGR1 SYNGR2 SYNGR3 SYP TBC1D24 TRIP4 TUBA1A UNC13A UNC13B UTRN
